Paper: PMC10031532
Gene lists read by software from the paper's tables and supplementary files (Rummagene). Names were converted to human gene symbols, whatever the organism studied; row order is not kept.

Column: mmc2.xlsx-up_599_down_595-Unnamed_2
Caption: Multimedia component 2
Genes (846): TXNRD3, TMEM141, GJA10, QTMAN, MFN1, PBLD, ODAM, RUNX1T1, RBP1, NEIL3, PAPSS2, SDSL, KCNG4, FYB1, CLDN3, PGGHG, MFAP4, GPR78, GSTA3, GPD1, TTF1, NUP155, KCNN1, CELA1, FBXO32, PPP1R3G, SNCB, CLPB, S100Z, SLC66A2, FBXO8, SERPINE1, RDH8, PTTG1IP, GLB1L, PTGS2, CENATAC, FETUB, CLCN2, SELENBP1, SGK3, LRRC51, PELI1, NR4A1, GALC, CRYBB1, SNAP91, IGFBP1, RHOG, NR1D1, IL10RB, TIMP4, TBC1D10B, CIMAP1D, GRP, C7, GADD45A, HSPA1B, OCLN, ASB13, SLC40A1, MMP27, BRMS1, OPLAH, CBR1, ATAD3B, PTGES3L, CFAP70, SIAE, ANKRD22, SLC2A11, COCH, KRT13, HNF1B, MEF2C, ENPEP, SCAMP2, CENPS, NAALADL1, KRT17, SIRT3, CASQ1, GLMN, GPR176, ACBD3, SAMSN1, NPC2, HOXB1, RAB15, HPD, B3GNT8, CES3, DBP, UBC, CRYGC, B3GNT2, MUS81, SLC23A1, UCP2, IMPDH1, RAB42, TEN1, CXCL12, AKAP12, EMP1, CXXC4, SVBP, TSPAN1, SLC16A3, TAT, CEP290, C1QTNF12, KLF7, GLB1, IFI30, RSF1, BHLHE41, BZW1, SMPD1, CDKN1A, DYNC2LI1, HGD, MYH1, PDE6G, ZNF648, CPO, CERK, KRT18, CLCN7, CYP7A1, MTR, ADAP2, PON1, SNX10, CCDC90B, CHMP5, SELENOO, RFXANK, FN1, SDF2L1, CRACD, NAPG, KRT12, RNF128, LYPD6, MFAP5, PRSS48, PLAC8, CLDN15, BIN2, ABRA, PRMT8, G6PD, WDR76, ITGB4, GSTP1, CDC42EP3, LRPAP1, STK17A, JPT1, LENG9, PAK5, TXN, HLF, ARHGEF5, RNASET2, AQP8, MAFA, UCP3, TSEN54, CD36, MKNK1, PIN1, TCEA3, RGS21, RHCG, PRR33, RTN4RL2, LRAT, GMDS, FGL1, HEATR5B, MRM1, ZNF638, GOLGA7B, ASAH2B, PPBP, TSPAN33, SULT6B1, PMM2, MYH7B, CALR3, CYP3A43, MAOB, PYCARD, RTN1, WIPF1, GLOD5, KRT7, CHST14, IFI27L1, GALK2, TMED1, KDELR3, USP24, ITGB1BP2, ENOX1, PMP22, GJC1, CSGALNACT1, APOD, UPP2, PTH2, SERPINB6, EPPK1, ADGRG4, TMPRSS13, BIRC6, SHISAL1, GTF2A1L, CA4, ART1, PSMD11, FBXO44, ENGASE, CCDC85C, AGR3, RAB11B, KRT23, SLC35A3, UPF3B, PLA2G12B, MMP23B, AZGP1, CMYA5, RRP8, DGAT1, NUDCD2, RGS13, B4GALT1, FTH1, CNTROB, UACA, REEP3, DAO, LYG2, ITGB1, NOXO1, HBP1, ULK1, PNPLA7, GCLM, SQSTM1, ADH1A, RLBP1, CCDC24, PCDHA8, PRDX1, HCN2, STX11, THRB, TMCC3, CAPN2, MIEN1, LPAR6, CELF5, ZWILCH, ARF4, SLC22A6, TSTD1, MYH13, TNFAIP2, XIRP2, MNS1, CYP24A1, DCTN1, MGST1, C3, CHRNG, F5, PAX8, SPI1, ZNF625, TPSAB1, GLRX, PGLYRP2, CREB3L3, FBP1, DUSP8, GOPC, ADAT1, C1orf115, SLC3A1, CHIT1, SYCE3, WASF2, HSPB6, SERP2, PRKCD, CAMK2N2, SERF2, ISG15, GJB3, PEPD, RP1L1, OSGIN1, TNNI2, CCDC89, BBOX1, ASAH1, SKIL, POPDC1, CELF3, CIAPIN1, FAM169A, SLC22A7, PSIP1, TKTL2, MAP1B, TMPRSS9, CXorf38, CYB5B, FBP2, TIMP2, GLUL, TRABD, PTPN5, HEBP2, AMACR, FOXA1, PFKFB3, KIF20A, TMPRSS4, SPINK2, C19orf12, EPX, QDPR, ENPP7, KCNF1, CD5L, GSTO2, PHACTR4, CHEK2, VAV3, SUN2, MXD3, URAD, CABP4, DHFR2, MS4A15, CMC4, CD34, FHL1, EPSTI1, RDH5, KLF2, TNNC1, MGST3, CAD, MYCBP, PITPNA, IST1, EIF3J, ACOT1, PDILT, MYH8, SULT1C4, HGS, OLFM2, MSMP, BRD4, SLC20A1, HOXD10, TECR, IGLON5, LGALS9, AMPD3, LEPROT, IFI27, FSAF1, CCDC134, DNAJC5, ZNF106, CALD1, CLDN17, RGR, FAM177A1, PCYT1B, ZFPL1, TMPRSS3, ZBTB7B, DHRS13, COX5B, GADD45G, SFTPB, ABCB7, ACE, SPATA2L, PPL, AIFM2, MOV10, SYNGR3, AHSG, SPARCL1, LONP1, CHCHD3, KYNU, PDK2, PPP2R2C, HS1BP3, ALAS1, TRPV6, AMY2A, UBTD1, RAD54L2, RSBN1, PFKM, PTGS1, MGST2, FUT9, BCL2, MEP1B, CFAP210, ANKRD11, FUCA2, MVP, STMN3, FOXO1, ARL16, CNGA3, CTSS, CLEC3B, BCL7B, DNPH1, STRA6, ANK1, CTSC, ATOH1, ACACA, CNGB3, CYP51A1, XRCC1, TMX3, ATP2A2, ATP1A1, SULT2A1, PRIMPOL, CISH, USP12, SEC31B, SLC34A1, SLC25A47, GRN, PINLYP, ABHD12B, PRSS27, SLC25A27, TMEM238, PTPRE, RBMX2, MAFF, DKK3, LOXL1, MSMO1, BAX, SLC19A3, AGER, ATP6V0B, SLC22A4, PON3, BMERB1, A2ML1, PRELID3B, CD226, TLCD4, THY1, TGM1, FLRT1, HAPLN1, GLTPD2, SPAG1, RNF135, SLC25A42, RAD54L, SRGN, ARRDC1, RORA, TP53INP1, NFKBIA, DIO3, SFXN5, CYSTM1, GH1, SGK2, METTL24, KCNJ1, PNPO, NAGA, CAPN3, ELF3, TPP2, RAB43, BAALC, AOC2, DCLRE1A, TIFA, PGD, PHKA2, CEP250, DEPP1, CACNA2D2, RTN2, DIO1, GLS, CD164L2, SNX1, TEKT3, ACLY, GNPDA2, CDH5, ANKRD33, LY75, EPHA2, CTBS, TPMT, CAMKK1, GUK1, SQOR, IRF2, ACP6, CSTB, NSDHL, COX4I1, MS4A6A, SLC15A1, CYP4V2, CLEC10A, SLC5A1, CHP2, AKR1A1, CASP1, ABHD4, HAP1, MARS1, KLF11, PYROXD2, CBR3, HBE1, UGP2, JUNB, LYSMD1, NADK, TRDN, HIGD1A, CXCL3, CABP5, SLC22A11, ENTREP2, SELENOT, SGK1, HSPB7, RAB6B, HTATIP2, SURF4, CPLX1, FKBP1A, RPGR, REELD1, PLEKHS1, NR5A2, SMARCA2, FAM162A, TTLL10, DHRS11, SYTL2, APOBR, GAS2, ACAT2, MTMR12, SYT5, TMEM174, ETNPPL, MEF2A, TCN1, STK17B, ELAVL3, APOA4, CETP, PBXIP1, GPX1, SH3GL1, ANKRD27, SMARCA4, PTGIS, KIAA0319, GCLC, GSTA1, RBP7, ADPRH, ASB2, TNXB, RUSC1, TRIM63, PALS2, PDX1, OCM2, GHR, SEPTIN8, LMNA, UGT2B10, CRISP3, NSRP1, TALDO1, DCT, IFITM1, PLXNA1, DNAAF11, SARS2, TTN, FST, FGF19, SLC25A43, MAP6D1, SEMA4F, PAK6, MDP1, MDC1, BRI3, PLCD1, HMCES, GOLIM4, REV3L, RIC3, INKA1, NEFM, CBFA2T3, ZFAND2B, ME1, CETN3, PHLDA3, TIMM21, SLC24A4, RPGRIP1, JAM2, LONRF1, SYCN, CFAP157, UGT2A3, REG1A, SLC7A11, RNF225, EN2, TMEM176A, TGM2, ETFRF1, BMAL1, PER2, GIPC3, PERM1, ERAP1, GDF3, CYP2C8, ARL6IP5, RELL1, RLF, ACP5, PNP, MFSD6, CTSB, FTMT, RABGAP1L, ELF4, SLC15A2, TRPM4, GPNMB, RBP5, KDM6B, TFRC, PLEKHF1, SLC25A48, MYBPC2, ARHGAP45, FAIM, ARHGEF25, SPATA4, MAL, SETMAR, FAM184B, NPVF, KIAA1671, HSPA1L, SLC6A17, KLHL23, PRKAR2A, DENND2D, GRIA4, SLC43A1, APOL2, EPDR1, FOXO3, HPGD, IYD, PIR, RBP2, CLDN4, OTP, SOCS1, CBLN3, ZNF729, GALK1, MEP1A, ETHE1, FAAH2, SLC11A2, DHDH, ALPI, RPRM, IFIH1, CALCOCO1, RALBP1, SLC7A9, DRD3, RNF114, SLC34A2, POC1A, KCNMA1, GPR63, HSD11B1L, DEF6, CRIP3, NHERF4, PTGR1, PPP1R15B, BNIP2, GTPBP2, MYD88, SI, SLC18B1, SLC25A36, STK35, MAL2, MALT1, GPR157, CHRNA5, LITAF, SCOC, CRAT, MSX2, CFB, TMEM150B, MAP1A, S100A8, POPDC2, MUC13, SYNPR, SRSF10, TMEM222, NEB, ARHGEF28, SLC26A5, NPDC1, DNAJA4, BORCS8, EHD1, KRT86, MYOZ1, ELAPOR1, SEC16B, GSTO1, RPP40, SP5, GSR, OSR2, PCK1, TMEM54, DNAJC27, NTAN1, KNOP1, PHLDA2, HOXA3, NME4, DHRS2, SLC13A1, ZNF507, PPM1A, CBS, SRF, ATF3, CAPN14, TMUB2, CMBL, CDK5RAP1, GCH1, CRYGA, HACD1, SLC5A8, DCPS, DESI1, NLRP13, METTL26, PPP1R27, LSS, VPS37B, DHRS4L2, FUCA1, NRG2, RERG, RNF145, PLEKHB1, GJD2, SLC13A3, SFT2D2, MYCL, EPN2, XPNPEP2, PREP, IARS1, CRY1, EIF4G3, RFFL, SNRNP48, RCVRN, KRT19, GSS, CALM3, CYP8B1, DNAJC5B, CFD, GRAP, HSD17B12, PKNOX1, HRC, IGFN1, NPPA, PDCD6IP, AMMECR1, MDH1, DNM3, PCNX2, FSCN1, PPT2, NEUROG1, ST8SIA6, LNP1, COA3, GPX2
